Gene lists read by software from the paper's tables and supplementary files (Rummagene). Names were converted to human gene symbols, whatever the organism studied; row order is not kept.

Genes (14): SF3B1 TP53 CBL ASXL1 ZRSR2 TET2 BCOR NRAS SRSF2 U2AF1 STAG2 RUNX1 EZH2 DNMT3A
Column: cjh-40-02-089.nxml--基因突变

Paper: PMC7342655
